Gene lists read by software from the paper's tables and supplementary files (Rummagene). Names were converted to human gene symbols, whatever the organism studied; row order is not kept.

Genes (18): ABCA7 BIN1 CD2AP CD33 CLU CR1 DSG2 FBXO46 HBEGF HLA-DRB5 MS4A4A MTSS2 NDUFS3 PICALM PTK2B RPS6KL1 SLC24A4 SORL1
Column: Data_Sheet_1.docx-0-Closest_gene
Caption: details, we refer to previous studies (Andreassen et al., 2013a,b, 2015) and Supplementary Methods **1.1**  Click here for additional data file

Genes (21): BLTP1 CACNA1C CNTNAP5 GRIN2A HLF ITIH4 JADE2 LMAN2L MYO1G NCAN PRKCA RCOR2 SLC25A17 SSBP2 STARD9 TENM4 TFAP2B THRA TRANK1 VRK2 ZSCAN2
Column: Data_Sheet_1.docx-1-Closest_gene
Caption: details, we refer to previous studies (Andreassen et al., 2013a,b, 2015) and Supplementary Methods **1.1**  Click here for additional data file

Paper: PMC6425305
